Gene lists read by software from the paper's tables and supplementary files (Rummagene). Names were converted to human gene symbols, whatever the organism studied; row order is not kept.

Genes (170): EGR4, TSG101, MYOD1, FYN, NQO1, PLAGL1, RYK, EYA4, TERT, TFAP2C, CTSH, MLH3, EGFR, SLC22A3, AXL, SOX2, TMEFF1, CRIP1, SEPTIN9, BCR, HHIP, SOX17, SEPTIN5, IRF5, ARNT, ELK3, CTSL, ITGA6, FGF2, SPARC, SERPINE1, DUSP4, CD44, CALCA, GNMT, SNURF, TDG, HOXA9, ZMYND10, PTPRG, HOXA11, RBP1, CHFR, THBS1, EPHA7, PTCH2, ESR1, CD9, CAV1, HDAC1, IFNGR2, TGFBI, APBA1, MECOM, CCNE1, MMP14, ITGA2, MLLT3, HIF1A, TJP2, DDB2, COL1A1, TCF7L2, USP29, APP, NFKB1, FLT4, MT1A, SLIT2, GABRB3, MME, RUNX3, ERG, BCL6, IGFBP5, YES1, MYLK, TESK2, PTGS1, TNFRSF10C, RARRES1, WNT5A, ACVR1C, HOXC6, TRAF4, PDE1B, FLI1, CDK6, TRIM29, LMTK1, FANCG, ISL1, BMP6, FZD9, IGF2R, RHOC, SMARCB1, GNAS, HS3ST2, TWIST1, FHIT, EPS8, EPHB3, DNMT1, MAP3K1, ZNF215, COL1A2, HOXB13, CAVIN3, HTR1B, BMPR1A, RHOH, CYP1B1, MLF1, ID1, CASP6, MATK, PSIP1, SNRPN, PRSS8, RARB, UBA52, CDKN1A, CDH11, SEMA3F, DIO3, EPHB1, KRAS, CCKBR, TNC, ZIM2, VCAN, DST, DCC, SMO, HLF, BCL3, PTK6, DDR1, MAPK14, CDKN2B, NTRK3, DNAJC15, ABL2, THY1, DAPK1, ATP10A, EPHA3, ERGIC3, LYN, TFRC, PTGS2, PKD2, RAF1, BAX, NGFR, MMP2, TGFA, CDK10, CCNA1, CCND3, SNCG, ROR1, NRAS, PTK2B, APC, TNK1, NTRK2, E2F5, VAV1
Column: 498472.f7.xlsx-Sheet1-Unnamed_1
Caption: Click here for additional data file

Genes (127): MAP3K1, APBA1, VCAN, PTPRG, PTCH2, TNK1, IRF5, ELK3, CD9, DCC, FYN, EPS8, IFNGR2, UBA52, CCNA1, ZMYND10, DST, ROR1, GABRB3, CAVIN3, FHIT, CALCA, APP, MT1A, DIO3, SMO, LYN, RAF1, ITGA6, ITGA2, RYK, DDB2, NTRK3, BCR, NQO1, APC, CHFR, CTSL, SPARC, MECOM, YES1, ACVR1C, TGFA, NRAS, MMP14, CCND3, TESK2, COL1A1, CCKBR, ERGIC3, SMARCB1, AXL, EGR4, TMEFF1, PDE1B, TWIST1, PSIP1, SOX17, RUNX3, EYA4, MMP2, CYP1B1, LMTK1, CCNE1, DNMT1, THBS1, SNCG, SERPINE1, MLH3, HHIP, TNC, SOX2, HLF, EPHA3, DNAJC15, NTRK2, CDK10, RBP1, TFRC, MME, CD44, DAPK1, TCF7L2, THY1, RHOC, EGFR, ESR1, GNMT, HOXA9, FZD9, WNT5A, TERT, PTGS2, BMP6, TSG101, HTR1B, HS3ST2, CAV1, TGFBI, E2F5, NGFR, ID1, CDK6, EPHB1, ARNT, PTK2B, SLIT2, RARRES1, IGFBP5, COL1A2, TJP2, PTGS1, PRSS8, TFAP2C, EPHB3, FANCG, HOXB13, MYOD1, BCL6, MLLT3, EPHA7, FGF2, CDKN2B, MLF1, HIF1A, RARB, ERG
Column: 498472.f7.xlsx-Sheet2-Symbol
Caption: Click here for additional data file

Genes (128): DST, TMEFF1, DAPK1, TGFA, FZD9, TFAP2C, EGR4, DIO3, RYK, HOXB13, CD44, MAP3K1, PTPRG, EGFR, ACVR1C, EPHB3, RUNX3, TNC, UBA52, PTGS1, SOX17, DCC, HHIP, CDKN2B, MMP2, PRSS8, HTR1B, RHOC, PSIP1, SNCG, SOX2, CCND3, IGFBP5, THBS1, ARNT, IFNGR2, SMARCB1, HIF1A, YES1, SEPTIN9, ERGIC3, THY1, ELK3, CYP1B1, ESR1, TNK1, TWIST1, RBP1, EYA4, CCKBR, CTSL, CAVIN3, HLF, TSG101, PDE1B, ITGA6, ZMYND10, COL1A2, MMP14, MECOM, CAV1, GNMT, CDK10, CDK6, SLIT2, LYN, IRF5, FHIT, TERT, WNT5A, NQO1, EPHB1, E2F5, ITGA2, CALCA, FANCG, NRAS, LMTK1, SERPINE1, CD9, TCF7L2, FYN, ROR1, TGFBI, TFRC, MLLT3, MYOD1, MT1A, APC, MME, RARB, HS3ST2, CHFR, TESK2, EPHA3, EPHA7, COL1A1, NGFR, PTGS2, BCR, EPS8, PTK2B, DNMT1, ERG, DDB2, TJP2, RARRES1, VCAN, CCNE1, DNAJC15, SEPTIN5, BCL6, APP, PTCH2, HOXA9, GABRB3, SMO, CCNA1, MLH3, MLF1, RAF1, AXL, ID1, FGF2, APBA1, NTRK3, BMP6, NTRK2
Column: 498472.f7.xlsx-Sheet2-Symbol_1; 498472.f7.xlsx-Sheet3-Symbol
Caption: Click here for additional data file

Paper: PMC3447379
